Paper: PMC11600996
Gene lists read by software from the paper's tables and supplementary files (Rummagene). Names were converted to human gene symbols, whatever the organism studied; row order is not kept.

Column: PPUL-59-3560-s001.docx-0-Supplementary_Table_1_Diagnostic_details_of_all_patients_6
Genes (17): DNAAF11 CCDC40 DRC1 RSPH4A ZMYND10 ODAD3 DNAI1 ODAD1 CCNO DNAAF1 CCDC39 DNAH5 CBY1 DNAH11 DNAAF19 OFD1 DNAAF3
